Paper: PMC13500464
Source: Rummagene, which extracts columns of genes from supplementary tables. Genes are given as human symbols even where the study used another organism, and not in the table's order.

Column: 41467_2026_74676_MOESM10_ESM.xlsx-Fig_S8-Unnamed_0
Genes (6): IL10, IL2, IL4, IL5, IL6, TNF
